Paper: PMC10822853
Source: Rummagene, which extracts columns of genes from supplementary tables. Genes are given as human symbols even where the study used another organism, and not in the table's order.

Column: 41598_2024_52632_MOESM1_ESM.docx-0-Gene
Genes (16): ACLY, ACO1, ACO2, CS, DLAT, DLD, DLST, FH, IDH1, IDH2, IDH3A, IDH3B, IDH3G, MDH1, MDH2, OGDH

Column: 41598_2024_52632_MOESM1_ESM.docx-0-Gene_1
Genes (14): OGDHL, PC, PCK1, PCK2, PDHA1, PDHA2, PDHB, SDHA, SDHB, SDHC, SDHD, SUCLA2, SUCLG1, SUCLG2
